Gene lists read by software from the paper's tables and supplementary files (Rummagene). Names were converted to human gene symbols, whatever the organism studied; row order is not kept.

Genes (259): ABHD14A, ABLIM1, ADA, ADARB1, ADGRG1, ADGRG5, AFF3, AKR1B1, AKR1C3, APOL3, APOLD1, ARL14EP, ARL4C, ATP6V0E2, ATP8B2, AUTS2, BACH2, BCL11B, BCL2, BEX2, BIN1, BIRC3, BMS1, BTN3A2, C12orf57, CACNG6, CARD11, CCDC102A, CCL4, CCL4L2, CCL5, CCR3, CCR6, CCR7, CD160, CD2, CD247, CD3D, CD3E, CD3G, CD40LG, CD5, CD52, CD6, CD69, CD7, CD74, CD79A, CD79B, CD81, CD8A, CD96, CDC25B, CLIC3, CLNS1A, CLSTN1, CORO1B, CPA3, CRIP2, CTSW, CX3CR1, CXCL8, CXCR5, CXXC5, CYP4V2, DDX24, DOCK10, DYRK2, ECI2, EEIG1, EOMES, ERAP2, ESYT1, ESYT2, ETS1, EVL, FBL, FBXO21, FBXO31, FBXO32, FCER1A, FCGBP, FCMR, FCRL3, FCRLA, FEZ1, FGFBP2, FYN, GATA2, GIMAP1-GIMAP5, GIMAP7, GNLY, GOLGA8A, GPR18, GPR183, GPR68, GRAP, GTPBP6, GZMA, GZMB, GZMH, GZMK, GZMM, HDC, HLA-DOA, HLA-DPA1, HLA-DPB1, HLA-DQA1, HLA-DQB1, HLA-DRA, HLA-DRB1, HLA-DRB4, HLA-DRB5, HOPX, ICAM2, ID3, IDO1, IFNG, IL2RB, IL32, IL7R, IMP3, ITGB7, ITK, ITM2A, ITPR3, KDM2B, KIFAP3, KLF12, KLHL3, KLRB1, KLRD1, KLRF1, KLRG1, LAG3, LAX1, LBH, LEF1, LIME1, LPAR6, LPIN1, LY9, LYAR, MAF, MAL, MAP4K1, MATK, MCOLN2, MCUB, MXD4, MYBL1, NCALD, NCR3, NELFCD, NELL2, NFATC2IP, NOL11, NOP58, NSG1, NSMF, OCIAD2, OLIG2, OPTN, OXNAD1, P2RY10, PABPC4, PCED1B, PEBP1, PIK3IP1, PLAAT4, PLEKHA1, PLEKHF1, PLSCR3, POLR1C, POLR1E, PPP1R16B, PPP2R2B, PPP3CC, PRAG1, PRF1, PRKCH, PRKCQ, PRR5L, PRSS33, PTGDR, PTGDS, PTPN4, PUS1, PYHIN1, PYROXD2, RALGDS, RASGRP1, RFTN1, RORA, RPL13, RPL14, RPL22, RPL36, RPL4, RPL5, RPS18, RPS23, RPUSD2, RUNX3, S1PR5, SAMD3, SBK1, SERPINA10, SGK1, SH2D1A, SH2D1B, SH3KBP1, SKAP1, SLAMF6, SLC25A42, SLC38A1, SLC45A3, SLC4A7, SPOCK2, STAG3, STAT4, STMN3, SYTL2, TAGAP, TAPBPL, TARBP1, TBC1D31, TC2N, TCEA3, TGFBR3, THEMIS, TLE5, TMEM204, TNFRSF25, TRABD2A, TRAF5, TRAT1, TRIB2, TSEN54, TTC27, TTC3, TXK, UBASH3A, UBE2G2, UBE2Q2, UCP2, URI1, VEGFB, VPREB3, WDR54, ZAP70, ZBTB4, ZDHHC8, ZMYND11, ZNF275, ZNF683, ZNF831, ZNF91, ZNHIT6
Column: table_2.xlsx-Module_A-Symbol
Caption: Click here for additional data file

Genes (200): ADORA3, AKAP11, AKAP7, ALG10B, ALG13, ANAPC13, ANG, ANKHD1, ANKRD36B, ANXA7, APPBP2, ASNSD1, ATP2A2, ATP2B1, ATP5MG, BBS2, BCLAF1, BHLHE40, BORCS7, BTAF1, BTF3, C1orf174, CAPRIN2, CASP6, CASP8, CBLL1, CCDC59, CCS, CD47, CERK, CFAP36, CHD6, CHN2, CILK1, CLEC4C, CLIP4, CLOCK, CNIH1, CNOT7, COA5, COMT, CRY1, CSPP1, CWF19L2, CYB5A, CYP20A1, DDX46, DENND4C, DIS3, DNM1L, DPH5, DSTN, DTWD1, DUSP12, DYNLT3, DYRK2, EIF2S3, EIF3CL, EIF3J, ERCC1, EXOC4, FAIM, FAM174A, FBXO32, FMO5, GAR1, GLIPR1, GNPDA2, GORAB, GPR34, GTF2H3, GTSF1, H2AC25, HEATR5B, HECTD1, HLA-DQA1, HNMT, HNRNPH3, HSF2, ING3, INIP, ISCU, ITGA4, JARID2, KCTD6, KHDC4, KIAA1191, KLRC1, KMO, KRIT1, LBH, LETMD1, LIPT1, LRRC8D, LYAR, MAPRE2, MAT2B, MBIP, MBNL1, MDM4, METTL18, METTL23, MEX3C, MLLT10, MLLT11, MOAP1, MRPS25, MS4A1, MTSS1, MYO9A, N4BP2L1, N4BP2L2, NBPF26, NCEH1, NDUFB4, NGRN, NIP7, NR2C1, NT5C1B-RDH14, NUDT7, NUP35, OCIAD1, ODF2L, PABPC3, PAFAH1B1, PAXBP1, PDCD4, PEDS1-UBE2V1, PGBD2, PI4KA, PIK3C2A, PIN4, PIP4K2A, PNRC2, POLG2, PPM1K, PPP1R2, PRKACB, PTGDR, PTRH2, PUM1, PURA, RAB22A, RALGAPA1, RAP2A, RASSF1, RNF125, RYK, SARAF, SASH1, SBDS, SDE2, SETSIP, SIAH1, SLC16A7, SLC25A36, SMS, SMYD2, SP4, SRPK2, SRSF10, SRSF5, SRSF6, SSBP2, SULT1A4, SWAP70, TACC1, TAF1, TAF1B, TAF4, TAGAP, TCTN3, TGIF1, THAP12, THUMPD1, TMEM106A, TMEM203, TMEM245, TNFSF8, TPP2, TRAPPC2, TRIM4, TSHZ1, TSPAN13, TSPYL1, TUT4, UPF3A, USO1, USP16, WDR11, WDR43, YAE1, YBEY, ZBTB33, ZFAND1, ZNF23, ZNF274, ZNF3, ZNF550, ZNHIT3
Column: table_2.xlsx-Module_B-Symbol
Caption: Click here for additional data file

Genes (155): AARS1, ABCB9, ALDH18A1, ALG14, ALG5, ALG8, ASNS, BOLA2B, BOLA3, BTLA, CADM1, CALR, CALU, CAMK1G, CAV1, CCDC167, CCND2, CCNE1, CD19, CD320, CD38, CD70, CDK12, CDR2, CEP128, CLPTM1L, CMSS1, CNPY2, COBLL1, CRELD2, DCPS, DENND5B, DIPK1A, DNAJB11, DNAJB9, DPAGT1, DUSP5, E2F5, ERLEC1, FABP5, FAHD2B, FCRL5, FKBP11, FUT8, GAS6, GFPT1, GLDC, GNL3, GOT1, GPRC5D, HIBCH, HSD17B8, HSP90B1, HSPD1, HYOU1, IDH2, IGLL1, IP6K1, IRF4, ISOC2, ITM2C, JCHAIN, JUN, KDELR2, KLHL14, LAMA5, LARP1B, LGMN, MAGED1, MANEA, MANF, METTL1, MGAT3, MRPL1, MRPL17, MRPL22, MRPL40, MRPS7, MYDGF, MZB1, NDC1, NME1, NPIPB15, NPIPB3, NPM3, NT5DC2, OSBPL10, PAICS, PARM1, PDIA4, PDIA5, PDIA6, PGM3, PIGU, PIM2, PLAAT2, PLPP5, PNOC, POLD2, POU2AF1, PPAT, PRDX4, PRMT1, PYCR1, RAB30, RASGRP3, RCC1, RNFT2, RPN2, SDC1, SDF2L1, SEC11C, SEC61G, SELENOS, SFXN4, SHMT2, SIK1, SLC1A4, SLC25A4, SLC35A5, SLC35B1, SLC35F2, SLC52A2, SLC7A1, SMARCB1, SNRNP25, SNX25, SPATS2, SPCS2, SRM, SRPRB, SSR4, STARD5, STOML2, STT3A, SYVN1, TECR, TIMD4, TMEM238, TNFRSF13B, TNFRSF17, TOR3A, TRAM2, TSLIG3A, TXNDC11, TXNDC5, UAP1, UBA5, UGT2B17, UQCC2, WFS1, XBP1, YIF1A, ZBTB32, ZNF593
Column: table_2.xlsx-Module_C-Symbol
Caption: Click here for additional data file

Genes (234): ACTA2, ADAR, ADCY7, ANKFY1, APOBEC3F, APOBEC3G, APOL1, APOL2, APOL6, ARHGAP23, ARHGAP25, ASPHD2, ATF3, ATP6V1G1, BATF2, BMPR2, BST2, BTN3A1, BTN3A2, BTN3A3, C11orf21, C19orf12, C4orf33, CASP1, CASP7, CCDC146, CCDC97, CCL8, CD2AP, CFB, CHMP5, CIMAP1B, CLEC4A, CMPK2, CMTR1, CXCL10, CYB561, CYSLTR1, DAPP1, DDX60, DHRS9, DHX58, DRAP1, DTX3L, DUSP3, EIF2AK2, EPSTI1, ETV7, FAM111A, FBXO6, FFAR2, GALM, GBP1, GBP2, GBP3, GBP4, GBP5, GBP6, GCH1, GIMAP2, GIMAP4, GIMAP6, GRAMD1B, GSTK1, H3C14, H4C14, H4C5, H4C8, HELZ2, HERC5, HERC6, HES4, HLA-A, HLA-F, HMGN4, HSH2D, IER5, IFI16, IFI27, IFI35, IFI44, IFI44L, IFI6, IFIH1, IFIT1, IFIT2, IFIT3, IFIT5, IFITM3, IGF2BP3, IL12RB1, IL15, IL1B, IRF1, IRF5, IRF7, ISG15, JUP, KIAA1958, LAMP3, LAP3, LGALS3BP, LGALS9, LGALS9B, LHFPL2, LPAR1, LY6E, LYSMD2, MAD2L1BP, MIA3, MICA, MICB, MLLT6, MOV10, MRPL44, MRPS34, MT1A, MT1G, MUTYH, MX1, MX2, MYOF, NAGK, NBN, NCOA7, NDN, NLRC5, NMI, NOD2, NT5C3A, NUB1, OAS1, OAS2, OAS3, OASL, OR52K2, OTOF, P2RY14, PARP10, PARP11, PARP12, PARP14, PARP8, PARP9, PATL1, PATL2, PCGF5, PHF11, PML, PNPT1, POLB, PRKAG2, PSMB10, PSMB8, PSMB9, PSME1, RAB24, RAB8A, RBCK1, RBM43, RCBTB2, REC8, RETREG1, RHBDF2, RIGI, RIPK2, RNF114, RNF144A, RNF19B, RNF213, RSAD2, RTP4, RUBCN, SAMD9, SAMD9L, SAMHD1, SCARF1, SCO2, SERPING1, SETDB2, SHFL, SLC20A1, SLC27A3, SLC9A9, SLFN5, SMCO4, SOCS1, SP110, SP140, SPATS2L, STAT1, STAT2, TAP1, TAP2, TAPBP, TAPBPL, TDRD7, TENT5A, TIGD7, TMEM123, TMOD2, TNFAIP6, TNFSF10, TNFSF13B, TOR1B, TRAFD1, TRIM21, TRIM22, TRIM26, TRIM38, TRIM5, TRIM56, TRIM6, TRIM69, TYMP, UBE2L6, UBIAD1, UBQLNL, UNC93B1, USF1, USP18, USP25, UVRAG, VAMP5, WARS1, WDFY1, XAF1, XRN1, ZBP1, ZC3HAV1, ZCCHC2, ZNF585A, ZNF684, ZSCAN16
Column: table_2.xlsx-Module_D-Symbol
Caption: Click here for additional data file

Genes (247): ACAP2, ACOX1, ACTB, ACTG1, ADAM10, ADD3, ADSS2, AKIRIN1, ALDOA, AMD1, AP1G1, AP3S1, APP, ARF4, ARID4A, ARID4B, ARL6IP6, ARPC1A, ARPC3, ASAH1, ATP2C1, ATP5PB, ATP6V0E1, ATP6V1C1, AZIN1, B3GNT2, BAZ2B, BCL10, BCL6, BTBD1, C9orf72, CASP8, CCDC126, CCM2, CCNDBP1, CD302, CD44, CD58, CDC42, CDC42EP3, CDC42SE2, CHMP1B, CHMP2B, CHMP3, CHMP5, CLEC12A, CLEC4E, CLK1, CNBP, CNIH1, CNN2, CPEB4, CRLF3, CSF2RB, CSGALNACT2, CSNK1A1, CTNNB1, CTSC, CXCR4, DDX17, DICER1, DNAJB14, DNAJB6, DNAJC25-GNG10, DPYD, DR1, DYRK1A, EIF4E3, EIF4H, ELMO2, EVI2A, FBXL5, FBXO11, FBXO3, FCAR, FCGR2A, FKBP1A, FPR2, G3BP2, GAPT, GASK1B, GCH1, GCLM, GIT2, GNAQ, GNG10, GNG2, GNG5, GOLM2, GPR27, GSKIP, H2AC6, H2BC5, HAT1, HERC3, HIF1A, HIGD1A, HIP1, HIPK3, HNRNPH2, HNRNPK, HSD17B11, IDH1, IL1RN, IL36G, ISY1-RAB43, ITFG1, ITPRID2, JAK1, JPT1, KIF5B, LACTB, LAMP2, LAMTOR5, LBR, LIPN, LSP1, LYPLA1, LYPLAL1, LYZ, MAD2L1BP, MAEA, MANSC1, MAP3K20, MAP3K8, MAPK14, MAT2B, MBD2, MCL1, MCTP2, ME2, MILR1, MLKL, MMADHC, MNDA, MOB1A, MOB4, MORC3, MS4A6A, NAIP, NAMPT, NCF1, NEK7, NR2C2, OAT, OSBPL9, P2RY13, PDCD10, PDE4D, PGAM1, PGAM4, PICALM, PIK3CB, PIM3, PLEKHB2, PLEKHF2, PLSCR1, POTEI, POTEM, PPM1A, PPP1R3B, PRDX3, PRKAR1A, PRKCB, PRR13, PSEN1, PSMC1, PSMD10, PSMD6, PTGER2, PTPRC, QKI, RAB27A, RAB5A, RAB5C, RASSF5, RB1, RBM4, RHOT1, RNF145, RNF146, RNF38, ROCK1, RP2, RPS6KA3, RSRP1, SAR1B, SDCBP, SDHAF3, SDHC, SERPINA1, SF3B1, SF3B6, SIGLEC14, SLA, SLC16A6, SLC25A24, SLC25A40, SLC26A8, SLC37A3, SLC71A1, SLC71A2, SNAP23, SNX20, SNX6, SOD2, SPG21, SPTLC1, SRP9, ST8SIA4, STAM2, STEAP4, STX7, STXBP3, SUMO2, SYF2, TAF12, THAP1, TIMP2, TLR1, TLR8, TM6SF1, TMEM167A, TMF1, TNFAIP8, TOR1AIP1, TPST2, TRIM23, TSC22D3, TSNAX, TUBA1A, TVP23B, TXN, UBA3, UBE2E1, UBE2G1, VIM, VNN2, VOPP1, WDR1, WDR47, WSB1, XRN2, YME1L1, YWHAZ, ZEB2, ZFAND6
Column: table_2.xlsx-Module_E-Symbol
Caption: Click here for additional data file

Genes (409): ABCB9, ABCD4, ABCG8, ACOT11, ACSF3, AGBL1, AGBL2, AHR, AJM1, AKAP13, AKIRIN1, AKR1C2, ANK3, ANKRD31, ANKRD6, APOL4, ARHGEF37, ARHGEF9, ARPP21, ASXL2, ATAD5, ATP10B, ATP1A3, B4GALT2, BARD1, BBX, BCAN, BEST4, BEX5, BNIP3, BPIFB1, BRMS1L, C1orf141, C1orf226, C3orf22, C5orf63, C6orf118, C7orf57, CACNA1G, CADPS2, CALHM3, CAMK2B, CAMK4, CCDC198, CCDC200, CCDC28B, CCDC43, CCDC87, CCNY, CD84, CDCA7, CDK20, CDKN2B, CDNF, CDYL2, CEP44, CFAP74, CHAT, CHPF, CIBAR1, CIMAP1B, CKMT1B, CLDN16, CLDN24, CLIC5, CNGA3, CNOT6L, CNST, COL28A1, COX5B, CPAMD8, CPN2, CPNE7, CPXCR1, CR1L, CR2, CREB1, CSDE1, CSTPP1, CTAGE15, CTH, CTNNB1, CTSE, CYB561, CYLD, CYP2D6, DBR1, DCBLD2, DCLK1, DCP1B, DDO, DDX25, DDX27, DDX31, DKK2, DNAJC28, DUSP21, EGFL7, EMC8, ENAH, ENKUR, EPB41L2, EPS8L2, ERC1, ERP44, EVA1C, EXOC6B, F11, FAIM, FAM13A, FAM184B, FAM222B, FAT3, FAXC, FBXO41, FER, FEZF1, FICD, FOXR1, FRAS1, FYTTD1, GALK2, GAREM2, GART, GJA5, GLT8D2, GMEB1, GNAS, GNPTG, GOLIM4, GPHRB, GPR21, GPR83, GRAP, GRIN3A, GSTCD, GUF1, H2BC18, HM13, HMGN5, HNRNPL, HOXC4, HPD, HPS1, HS3ST1, HSF1, HSFY1, HSPD1, IAPP, ICE2, ICMT, IFNA1, IFNA4, IFNA7, IHO1, IL15, IL18BP, IL5RA, ING5, INSL6, ISG20L2, JHY, KCNK4, KCNMB2, KCNQ1, KCTD12, KHK, KLF10, KRT78, KRTAP10-3, KRTAP9-2, LCN12, LCORL, LDB3, LEPR, LEPROT, LEUTX, LHFPL5, LILRA5, LIMS1, LINGO1, LIX1, LMX1A, LRRC58, LRRC72, LYPD1, MAGEB6, MBP, MEIG1, MIA2, MISP, MMP10, MMP11, MRGPRX2, MROH2A, MRPS18B, MSI1, MUC12, MUC3A, MUC6, MYPN, NACAD, NACC1, NAP1L3, NBPF11, NBPF15, NCR3LG1, NEFL, NEK10, NFIC, NIM1K, NIPAL1, NLGN2, NLGN4X, NOXA1, NPIPB15, NPY1R, NR2C1, NRG3, NRG4, NUMA1, NUPR2, NYAP2, OR10A6, OR10AD1, OR10H4, OR10J1, OR14C36, OR1B1, OR3A3, OR4C3, OR4L1, OR5A2, OR5AS1, OR5F1, OR5T2, OTUD6B, P2RY6, PABPN1L, PALM2AKAP2, PBLD, PCDH10, PCDH11X, PCDHA13, PCDHGA5, PCSK6, PCYOX1, PDCL3, PDE4DIP, PDGFD, PER3, PGLYRP3, PI4KA, PIK3CG, PIP5KL1, PKIB, PKN2, PLEKHB2, POLR2M, POTEC, POU2F3, POU3F2, PPP1R3E, PPP6R2, PPTC7, PRAMEF10, PRAMEF17, PRDX2, PRICKLE1, PROCA1, PRPF40A, PRR27, PRSS35, PRY2, PTPRN, PTPRR, PTRH2, PUS7L, RAB38, RAC1, RAD21, RAD52, RAP1A, RASSF6, RBBP6, RC3H2, RHBDL3, RHOQ, RIC1, RNASE1, RNF152, RO60, RPTOR, RREB1, RSPRY1, RUVBL1, SAMD12, SAYSD1, SCGB2A2, SCML1, SDC3, SEC24B, SERAC1, SH3BP5, SHOC1, SHROOM3, SLC13A1, SLC18A1, SLC38A8, SLC67A2, SLC7A14, SLC9A3, SLC9C2, SLF2, SLITRK1, SLITRK5, SMAD2, SMN1, SMR3A, SNX31, SOHLH2, SORBS2, SP3, SPATA22, SPDYE4, SPON1, SPRY1, SPTSSB, SRGAP2, SRGAP3, SSX3, ST8SIA3, SVIL, TARS3, TAS1R2, TAS2R46, TBC1D8B, TBX19, TBX20, TBX3, TCF20, TCF21, TCF7L2, TENM2, TET1, TEX22, TFF2, THAP5, TIFAB, TM4SF18, TMED4, TMEM229A, TMEM35A, TMEM65, TMPRSS11E, TMX4, TNK2, TOP6BL, TPD52L1, TRAT1, TRIM52, TRIM60, TRMT10B, TSTD2, TTC14, TTC17, TTLL1, TYW1B, UBE2E3, UFL1, UGT2B17, UGT2B7, UNKL, USP17L12, USP33, VCAM1, VIPR2, WASHC2C, WASL, WNK1, WTIP, XCL2, YIPF7, YY1, ZBTB40, ZBTB43, ZDHHC9, ZKSCAN7, ZNF12, ZNF136, ZNF165, ZNF205, ZNF264, ZNF281, ZNF326, ZNF334, ZNF439, ZNF443, ZNF519, ZNF546, ZNF556, ZNF688, ZNF705B, ZNF713, ZNF80, ZNF813, ZNF92, ZSCAN12, ZXDA
Column: table_2.xlsx-Module_F-Symbol
Caption: Click here for additional data file

Genes (203): ABCB7, ABCF1, ABHD14B, ACP5, ACSF2, ACSS1, ADCK5, AFG3L2, ALG3, ANO9, ATF7IP2, ATP1B3, ATP5F1D, B3GALT6, BCL11A, BLK, BRD9, BRI3BP, BUD23, CCNB1IP1, CCT3, CDK10, CENPT, CEP131, CFAP410, CPOX, CPSF4, CSNK1E, DDX19A, DDX56, DHX37, DUS1L, EDF1, EIF2B4, EIF3A, EIF3B, EIF3D, EMC1, EMG1, ENO2, ERGIC3, FAAP100, GATD1, GATD3, GCN1, GDPD5, GGA2, GIPC1, GOT2, GPRIN3, GPS1, GRWD1, HCST, HEATR6, HOOK1, IDH3B, IFT74, IL11RA, ILF3, IMP4, KAT2A, KDM1A, KDSR, KIFC2, KLHDC4, KRABD3, L3MBTL2, LDLRAP1, LONP1, LTA, LUC7L, MAN2C1, MAP4K1, MAT2A, MBD3, MFHAS1, MGMT, MIEF1, MLEC, MMS19, MPRIP, MRM3, MRPL2, MRPL27, MRPL37, MRPL38, MRPL41, MYH3, MZF1, NAT9, NDUFB11, NDUFV1, NEK8, NOL6, NOP2, NOP56, NR1H3, NTHL1, NUDC, NUDT1, NUP210, NUP43, OPA3, OSBPL7, PA2G4, PAFAH1B3, PAOX, PAQR7, PAXX, PCNT, PDE9A, PDXK, PDZD4, PELP1, PHB1, PKD1, PLA2G4B, PLCG1, PMPCA, PMVK, POLR3C, POLRMT, POMGNT1, PPAN, PPP1R13B, PPRC1, PRPF19, PRPF31, PRR5, PTBP1, PTDSS2, PTGES3L-AARSD1, RAB11FIP3, RAD23A, RANGAP1, RASSF1, RBM14, RDH13, REX1BD, REXO4, SCRIB, SEC31A, SELENON, SERPINB6, SETDB2, SF3A3, SF3B3, SH3GLB2, SH3PXD2A, SIGIRR, SLC25A23, SLC25A38, SLC2A8, SNRNP70, SPOUT1, ST6GALNAC4, SUGP2, SUMF2, TFAM, THADA, THOP1, TIPE1, TM7SF2, TMC6, TMEM181, TMEM94, TP53I13, TPM2, TRAPPC2L, TRAPPC6A, TRMT1, TSPYL2, TYSND1, TYW3, UBQLN4, URGCP, URM1, USP5, UTP4, VARS1, VARS2, WDR18, WDR46, WDR5, WDR6, WDR74, WDR81, XPO4, XPO5, XRCC6, XYLT2, YARS1, ZBTB9, ZMYM3, ZNF266, ZNF337, ZNF428, ZNF526, ZNF589, ZNF783, ZNF827, ZSCAN2, ZSWIM7
Column: table_2.xlsx-Module_G-Symbol
Caption: Click here for additional data file

Genes (300): ABCA2, ABRAXAS1, ACAP1, ADAM17, ADAM8, ADGRE5, AIRE, AKR1D1, ALDH8A1, ALPP, AMOTL2, ANKRD30B, ANKRD44, ANKZF1, ARAP1, ARHGAP26, ARL16, ARPIN, ATG10, ATG16L2, ATG9A, BIRC3, BLOC1S6, BLZF1, BMP8B, C21orf58, C2orf69, CAST, CATSPER2, CCBE1, CCDC125, CD68, CDAN1, CEP19, CES2, CFAP74, CHRNA5, CLASRP, CMKLR2, COA8, COL18A1, COL7A1, COX19, CPEB3, CRCP, CREB1, CRTC2, CRYBA2, CSF2RA, DAPP1, DCAF11, DDX51, DENND3, DENR, DGCR2, DGKD, DMC1, DNAH6, DOP1B, DTWD2, DTX2, EBLN2, EID2B, EIF2AK4, ENHO, EPG5, ERAP2, ERGIC1, ERICH1, EVI5, EXD3, EXO5, EXTL3, EYS, FAM229B, FCAR, FCF1, FCHO1, FKBP14, FKTN, FUT6, GAA, GALNT3, GCLM, GDPD1, GDPD3, GGA3, GNB4, GOLGA6L6, GOLGA6L7, GPX8, GRIPAP1, GSDMB, GTPBP6, HAUS2, HDAC7, HEATR3, HECTD2, HNRNPU, HSCB, HSD17B7, HYKK, HYPK, ICA1, IL10, IL17RD, IL18, INIP, INPPL1, IP6K1, IRF2BPL, JHY, KCNH3, KCNH6, KCNK6, KCNT1, KCTD7, KDM4B, KDM6B, KDM7A, KIF1B, KLHL28, KLHL8, KRT8, LCOR, LEP, LILRB1, LIN52, LLPH, LMOD3, LONP2, LPAR2, LPGAT1, LRRFIP1, MAFF, MAP2K3, MAST3, MBD4, MBD6, MBOAT2, MBTD1, MCHR2, MCM8, MCMDC2, METTL21A, MFN2, MGRN1, MICAL1, MIDN, MINDY1, MRPL57, MT-ND6, MTA3, MTCL3, MYBPC3, MYO1F, MYO3B, N4BP2, NADK, NBEAL2, NCOA1, NDUFAF7, NFYB, NGRN, NLRP8, NSFL1C, NUBPL, OCIAD1, OR1J1, OSBPL8, OTUD5, PACRGL, PANK3, PAQR6, PATE2, PCDHB9, PDCD4, PDE4C, PGGHG, PHAX, PIGX, PIP4K2B, PLA2G2D, PLIN5, PLXNA4, PNPT1, POFUT1, PPA2, PPIAL4G, PPM1K, PPP2R3A, PREX1, PRKD2, PRMT5, PRRG4, PRXL2A, PSD4, PTGR2, PTP4A2, RAB11FIP4, RAB27A, RAD51, RASSF6, RAX2, RBM3, RFX4, RGL2, RHBDL2, RNF122, RNF166, RNF213, RNF24, SAMD4B, SEMA3E, SHROOM4, SLC25A37, SLC35E1, SLC44A4, SLC45A4, SLC4A5, SLC5A8, SLC9A8, SLCO3A1, SMG1, SMIM14, SNAPC1, SOD2, SP100, SPATA13, SPC24, SPDYE1, SPINT3, SPN, SPTLC1, SSTR2, STAR, SULT1A1, SYNJ2BP, TACC3, TBC1D32, TDP1, TDRD1, TFEB, THAP4, THBS3, TIPIN, TMC6, TMEM156, TMEM17, TMEM267, TNFSF14, TNFSF15, TRIM13, TSR1, UBXN2A, UNC13D, UPF1, USP49, UTY, VCF2, VHL, VPS37B, VPS41, WDR74, XRCC2, XTBD1, XYLT1, YRDC, ZBED8L, ZBTB16, ZER1, ZMAT3, ZNF14, ZNF160, ZNF18, ZNF223, ZNF320, ZNF394, ZNF430, ZNF468, ZNF483, ZNF486, ZNF549, ZNF557, ZNF577, ZNF626, ZNF652, ZNF669, ZNF682, ZNF69, ZNF716, ZNF75A, ZNF763, ZNF773, ZNF786, ZNF790, ZNF860, ZNF880, ZNF93, ZSWIM4
Column: table_2.xlsx-Module_H-Symbol
Caption: Click here for additional data file

Genes (377): ABAT, ABCC2, ACER2, ACKR5, ADAMTSL4, ADI1, AIM2, ALAS1, AMY1A, AMY2B, ANKRD54, ANP32A, APOBEC3A, ARAP1, ARF3, ARFGEF1, ARHGAP18, ARHGAP27, ARID5A, ARRB2, ASB1, ASB7, ASL, ATG3, ATL1, ATP6V0B, B3GAT1, B3GNT5, B4GALNT4, BAHD1, BBS9, BCLAF1, BEGAIN, BEND3, BICDL2, BIN2, BMP2K, BOD1L1, BRCA1, BRWD3, BTD, C16orf86, CAMTA2, CAPN1, CARD16, CARS1, CAST, CBX1, CBX3, CC2D2B, CCN2, CCNI2, CCNT2, CDC42, CDC42BPA, CDK5R2, CDKN1B, CENPV, CEP63, CEPT1, CHD3, CHRNB4, CHST1, CIMAP2, CINP, CLEC18C, CLEC7A, CLN6, CLSPN, CLTC, CMTM1, CMTM2, CMTR1, CNEP1R1, CNTNAP3, COA8, CREB3, CSNK1D, CTDP1, CWC22, CXCL1, CYB5R4, CYTH3, DCLK3, DDX3X, DDX59, DDX6, DEDD, DGAT2, DICER1, DIP2A, DOK1, DOT1L, DSCAM, DUSP2, DYNC2H1, EBF2, EBP, ECE2, EFR3B, EGR1, EIF4E, ERGIC2, ERI1, ERMN, ETHE1, EVI2B, EXO5, EXOC6, EXOC8, FABP2, FAM53B, FAM90A1, FBXO38, FBXO42, FBXO9, FBXW7, FCGR2A, FCGR3A, FER1L5, FGFBP3, FGGY, FKRP, FLVCR1, FOSL2, FOXD4, FYB1, GABARAPL2, GCNA, GET3, GKN2, GNA13, GNMT, GPALPP1, GPANK1, GPBP1, GPBP1L1, GPCPD1, GPER1, GPKOW, GPR63, GSDMA, GSTZ1, GTF2I, GTPBP1, GTPBP10, GTPBP2, HACE1, HBE1, HBEGF, HDAC4, HECA, HERPUD2, HIF1A, HIRA, HIVEP2, HK2, HMGB1, HNRNPA3, HNRNPCL1, HNRNPR, HNRNPUL1, HOXB6, HOXC6, IDS, IFI27L1, IGFL3, IKBKB, IL22RA1, IL27, ILK, INSL5, INSM1, INTS14, INTS8, IPMK, ISL2, ITM2B, IVNS1ABP, KCNIP3, KCNK4, KCNMB2, KCTD11, KLC4, KLF15, KLF3, KMT5C, KNCN, KRTAP10-11, LDB1, LGR6, LILRA4, LIMS1, LOXHD1, LRRC75B, LTBP2, LYPD3, LYPLA1, LYSMD3, MAGED2, MAP3K10, MAST2, MATCAP1, MED11, MED22, MED7, MGAM, MPP7, MRAP, MSL2, MTMR6, MYADM, NAA50, NACC1, NAV2, NCF2, NCOA1, NDUFS2, NEDD4, NEURL1B, NIT1, NLK, NRN1, NSG2, NUDT8, OTUB1, OTUD7B, P3H4, PAPSS1, PAX7, PCYT1A, PDCD11, PDK1, PER1, PGA5, PGAM4, PHF3, PI4K2A, PLA2G6, PLEKHF2, PLK3, POLR2E, PPEF1, PPIG, PPP1CB, PPP1R12B, PPP1R15B, PPP3CA, PRDM9, PROKR1, PROP1, PRR12, PRR3, PRRT3, PRSS8, PSMC3IP, PTAFR, PTMS, RAB36, RABIF, RABL2A, RAD51B, RANBP6, RANBP9, RAPSN, RBBP4, RBMX2, RELB, RELT, REPS2, RHOT1, RILPL2, RMP64, RNF135, ROCK1, ROPN1, RPL17-C18orf32, RPS6KA2, RRM2B, RTN3, RUNX2, RXRG, S100A14, SAR1A, SDCBP2, SDR16C5, SEC61A2, SELENOT, SEPTIN4, SERINC3, SFPQ, SH3GL1, SIAH1, SIPA1L3, SIRT7, SLC16A3, SLC25A24, SLC29A4, SLC38A11, SLC3A2, SLC43A1, SLC4A8, SLC71A1, SLC8A1, SMPD4, SNAP23, SP3, SPACA6, SPAST, SPRED2, STK17B, STUM, SUDS3, SULT1A1, SYF2, SYN2, TAB2, TANK, TASL, TDP2, TELO2, TET2, TLR1, TMEM151A, TMEM208, TMEM217, TMEM44, TMEM70, TMLHE, TMPRSS12, TNFSF13, TNNT1, TOM1L2, TOPORS, TOX4, TP53I3, TRAPPC10, TRAPPC6B, TREML4, TSPYL6, TTC8, TUBA4A, UBE2E3, UBE2R2, UGP2, USH1G, USP30, USP6, USP8, UTY, VAPA, VASP, VCX, VOPP1, VWA7, WASHC2C, WASHC4, WIPF1, WNT5B, WSB2, ZAR1, ZBTB11, ZBTB16, ZBTB4, ZBTB44, ZDBF2, ZFP36L1, ZMYND15, ZNF140, ZNF302, ZNF354A, ZNF384, ZNF552, ZNF606, ZNF638, ZNF70, ZNF705G
Column: table_2.xlsx-Module_I-Symbol
Caption: Click here for additional data file

Genes (431): ABCC4, ABHD4, ABLIM3, ACKR1, ACOT7, ACRBP, ACSBG1, ACVR1, ADORA2B, AFAP1L2, AGBL5, AGPAT1, AHSP, AKAP19, AKR7A3, ALAS2, ALDH5A1, ALOX12, AMFR, ANK1, ANKRD28, ANKRD9, ANO6, AQP10, ARG2, ARHGAP21, ARHGAP32, ARHGEF12, ARL2, ARL4A, ART1, ASAP2, ASCC2, ATL1, ATP1B1, ATP2A3, BAMBI, BBOF1, BCL2L1, BEND2, BEX1, BEX3, BLVRB, BMP6, BNIP3L, BPGM, BSG, C12orf75, C12orf76, C1orf116, C1orf198, C21orf58, C9orf78, CA1, CA2, CABP5, CALD1, CAPN11, CAV2, CAVIN2, CCDC92, CD151, CD226, CD9, CD99, CDC14B, CDH6, CDKN1A, CDR2L, CETP, CFAP161, CISD2, CLCN3, CLDN5, CLEC1B, CLIP2, CMBL, CMPK1, CMTM5, COL6A3, CPNE5, CRACD, CRAT, CTDSPL, CTNNAL1, CTNS, CTSA, CTTN, CXCL5, CYB5R3, CYP26B1, DAAM1, DAB2, DAP, DCAF12, DCAKD, DERA, DIPK1B, DMTN, DNAJA4, DNM3, DPCD, DPM2, DPY19L1, DPYSL5, EGF, EHD3, EIF1, EIF2AK1, ELOVL7, EMC3, ENDOD1, EPB41, EPB42, EPDR1, ESAM, F13A1, F2R, F2RL3, FAH, FAXDC2, FBLN1, FBXO7, FECH, FHDC1, FHL1, FHL2, FIS1, FKBP8, FNBP1L, FRMD3, FSTL1, FXYD5, GAS2L1, GATA1, GFI1B, GIPC3, GLRX5, GMPR, GNA12, GNAZ, GNB5, GNG11, GNG8, GP1BA, GP1BB, GP6, GP9, GPR146, GPX1, GPX4, GRAP2, GRB14, GRK5, GSTM3, GUCY1A1, GUCY1B1, GUK1, GYPA, GYPB, GYPC, GYPE, H2AC11, H2AC8, H2BC11, H2BC9, H3C10, H3C7, HAGH, HBA1, HBD, HBG1, HBG2, HBM, HBQ1, HEMGN, HGD, HMBS, HOMER2, HPS1, HSPB1, IFI27L2, IFIT1B, IFT88, IGF2BP2, ILK, INF2, INKA1, IRX3, ISCA1, ITGA2B, ITGB1, ITGB3, ITGB5, JAM3, KIAA1191, KIFC3, KLF1, KLHL35, KRT1, LAMP5, LANCL3, LAPTM4B, LAT, LEPR, LGALSL, LIMS1, LIPC, LMNA, LOC102723655, LPAR5, LRBA, LRRC8B, LRRN4CL, LY6G6F, MAOB, MAP1A, MAP4K5, MARCHF2, MARCHF8, MAX, MBNL3, MCUR1, MEIS1, METTL22, MFAP3L, MFSD2B, MGLL, MICAL2, MIMS2, MKRN1, MMD, MMRN1, MOB1B, MPIG6B, MSANTD3, MTHFD2L, MTRF1L, MTURN, MUC6, MXI1, MYL4, MYL9, MYLK, MYO1C, MYZAP, NAP1L1, NCK2, NCKAP5, NCKIPSD, NDUFAF3, NENF, NEXN, NFIB, NFIX, NME4, NMNAT3, NPRL3, NR1I2, NRGN, NT5M, NUTF2, ODC1, OSBP2, OST4, OXTR, PARVB, PBX1, PCDHGB6, PCSK6, PDE5A, PDGFA, PDLIM1, PDZK1IP1, PEAR1, PEDS1, PF4V1, PGRMC1, PIP4K2A, PITHD1, PLA2G12A, PLA2G4C, PLAAT1, PLEK2, PLOD2, PNKD, PNMA1, PPBP, PPDPF, PPP1R14A, PRDX6, PRKAR1B, PRKCA, PROS1, PROSER2, PRTFDC1, PRUNE1, PTCRA, PTGIR, PTGS1, PTK2, PVALB, RAB27B, RAB2B, RAB37, RAB4A, RAB6B, RABGAP1L, RAP1GAP, RBM38, RBPMS2, RDH11, RFESD, RGS10, RHCE, RHD, RHOBTB1, RHOC, RIPOR3, RNF11, RNF182, RTN2, RUFY1, RUNDC3A, SAMD14, SCGB1C2, SEC14L5, SELENBP1, SELENON, SELP, SERPINE2, SESN3, SH2D3C, SH3BGRL2, SH3BGRL3, SIAH2, SLA2, SLC10A3, SLC14A1, SLC1A5, SLC22A23, SLC22A31, SLC24A3, SLC25A39, SLC2A1, SLC30A5, SLC35D3, SLC39A3, SLC48A1, SLC4A1, SLC50A1, SLC6A4, SLC6A8, SLC6A9, SLC7A5, SLC8A3, SLX4, SMIM1, SMIM24, SMIM5, SMOX, SNCA, SPARC, SPC25, SPINT2, SPOCD1, SPRYD3, SRC, SRRD, ST3GAL3, ST7, STRADB, SUSD1, SWI5, SYNM, SYTL4, TAL1, TAMALIN, TAX1BP3, TBXA2R, TCEAL9, TCP11L2, TENT5C, TFPI, TGFB1I1, TGM2, TLK1, TM4SF1, TMCC2, TMEM158, TMEM185A, TMEM40, TMEM64, TMOD1, TMSB15A, TNFSF4, TNNC2, TNS1, TPGS2, TPM1, TPRA1, TRAK2, TREML1, TRIM10, TRIM58, TSC22D1, TSPAN18, TSPAN33, TSPAN5, TSPAN9, TUBA3D, TUBB1, TUBB4B, TWSG1, UBB, UBE2O, UBL4A, UBXN6, VCL, VWF, WASF3, WNK1, XK, XPNPEP1, YBX3, YIF1B, YPEL4, ZCCHC17, ZNF185, ZNF232, ZNF385D
Column: table_2.xlsx-Module_J-Symbol
Caption: Click here for additional data file

Genes (429): ABCA13, ACAD8, ACAT2, ACP6, ADAM15, ADD3, ADIPOR2, ADSS2, AGL, AGPS, AHCY, AIG1, ALDH2, ALDH4A1, AMPD3, ANAPC15, ANKRD35, ANLN, APOBEC3B, ARHGAP33, ARHGAP5, ARL4A, ARMH1, ARSD, ASPM, ATAD2, ATP23, ATP2C2, ATP5IF1, ATP8B4, AUNIP, AURKA, AURKB, AZU1, BARD1, BCL2L12, BCL2L15, BEX1, BIRC5, BLM, BPI, BUB1, C9orf40, CAMP, CANX, CAVIN1, CBX5, CCDC34, CCNA2, CCNB1, CCNB2, CCNE2, CCNF, CD24, CDA, CDC20, CDC25A, CDC45, CDC7, CDCA2, CDCA3, CDCA4, CDCA5, CDCA7, CDCA7L, CDCA8, CDK1, CDK2, CDKN3, CDT1, CEACAM6, CEACAM8, CEBPE, CENPA, CENPE, CENPF, CENPK, CENPM, CENPN, CENPU, CENPW, CEP55, CFC1B, CHAF1B, CHDH, CHEK1, CHI3L1, CHIT1, CHKA, CIP2A, CITED2, CITED4, CKAP2, CKAP2L, CKS2, CLEC11A, CLEC5A, CLTCL1, CNOT6, COL17A1, COL28A1, CORO2A, CPNE2, CPNE3, CRACDL, CRACR2B, CRISP2, CRISP3, CTSG, DARS2, DCLRE1A, DEFA1, DEFA4, DENND2C, DEPDC1B, DHCR24, DLGAP5, DONSON, DPM3, DSCC1, DTL, DTWD2, DUT, DYNC2I2, DYNLT5, DYRK4, DZIP1L, E2F2, E2F7, EAF2, EBP, ECT2, ELANE, ENO1, ENPP4, ESPL1, EXO1, EXOSC3, EZH2, FAF1, FAM47E-STBD1, FANCD2, FANCE, FANCG, FANCI, FAR2, FBXO5, FDFT1, FEN1, FGF6, FIRRM, FMC1-LUC7L2, FOCAD, FOXM1, FOXRED1, FSTL3, FUT4, FZD9, GABBR1, GALNT2, GAPDH, GBE1, GCNT1, GFI1, GGH, GINS2, GINS3, GJB6, GLDN, GMNN, GPI, GPSM2, GRIP2, GTF2IRD2B, GYS1, H1-0, H2AX, H4C3, HIPK2, HIRIP3, HJURP, HMGB3, HMGN2, HMMR, HNRNPAB, HNRNPLL, HROB, HSD17B12, ICA1, IER3, IFI27L1, IFRD2, IL17RB, IL36B, INAVA, INCENP, INPP1, ITGAX, KBTBD6, KIF11, KIF14, KIF15, KIF20A, KIF20B, KIF23, KIF2C, KIFC1, KLF5, KNL1, KNTC1, KPNA2, LCN2, LGALS12, LIG3, LLGL2, LMBR1, LMNB2, LNPK, LOXL3, LRP3, LRR1, LTF, M1AP, MAD2L1, MAFG, MAP1LC3A, MATN2, MCM10, MCM2, MCM4, MCM6, MCM8, MCU, MELK, MKI67, MLC1, MMP27, MMP8, MND1, MPO, MRPL51, MS4A3, MSMO1, MSRB3, MTCL1, MTDH, MYB, MYMK, MYO1B, NAV2, NCAPD2, NCAPG, NCAPG2, NDC80, NDUFAF6, NEIL3, NEK2, NET1, NKG7, NOCT, NPB, NSUN5, NT5DC3, NUCB2, NUF2, NUSAP1, NXF3, OCRL, OIP5, OLFM4, OLR1, OR4K15, OR8H1, ORC6, ORM1, ORM2, P4HB, PADI4, PAK6, PAQR4, PARPBP, PCDHGA7, PCLAF, PCNA, PDE6H, PDHA1, PGLYRP1, PHF19, PHGDH, PIWIL4, PKD2L1, PKM, PKMYT1, PKP4, PLAU, PLD1, PLK4, PLPP3, PLS1, PNP, POC1A, POLA2, POLE, POLE2, POLQ, PRC1, PRDX5, PRG2, PRIM1, PRKAA1, PROM1, PRPSAP1, PRSS57, PRTN3, PRUNE2, PSAT1, PSMB7, PTBP2, PTGR1, PTPN22, PTTG1, RAB13, RAB3IP, RACGAP1, RAD51AP1, RAD51C, RAD54L, RALGAPA2, RAVER2, RBBP8, RCL1, RETN, RFC4, RFLNB, RGCC, RHAG, RMI2, RNASE2, RNASE3, RNASEH2A, ROMO1, RPS6KA2, RRM1, RUMY4, SCD, SEC61G, SEMA6A, SERPINB10, SGO1, SGO2, SIRT5, SKA1, SKA2, SKA3, SKIDA1, SLC22A11, SLC22A16, SLC26A6, SLC27A2, SLC28A3, SLC2A5, SLC38A10, SLC39A11, SLC39A8, SLC44A1, SLC75A1, SLPI, SMC2, SMC4, SMIM8, SPDL1, SPDYE6, SPNS2, SPRY2, SPTA1, SQLE, STIL, STK26, STMN1, STOX2, SUCNR1, SUV39H1, TACSTD2, TARM1, TCN1, TESMIN, TEX2, TFF3, THBS4, TICRR, TIMELESS, TIPIN, TK1, TLN2, TMEM106C, TMEM38B, TMEM52B, TMEM97, TOP2A, TOPBP1, TPX2, TRIB3, TRIP13, TRMT5, TROAP, TSPAN2, TTK, TUBA1B, TUBA1C, TUBB, TUBG1, TUBG2, TYMS, UBE2C, UBE2T, UGP2, UHRF1, UROD, USP47, VAT1, VEGFB, VRK1, YWHAH, ZDHHC13, ZNF280D, ZNF492, ZNF770, ZWILCH, ZWINT
Column: table_2.xlsx-Module_K-Symbol
Caption: Click here for additional data file

Genes (412): ACER3, ACSL1, ACSL4, ACVR1B, ADAM9, ADCY3, ADGRE1, ADGRG3, ADM, AGFG1, AGTPBP1, AIM2, ALCAM, ALOX5, ALOX5AP, ALPL, AMPH, ANKRD22, ANKRD33, ANKRD34B, ANKRD55, ANKS1A, ANXA3, AP3B2, APMAP, ARB2A, ARG1, ARHGAP24, ARID5A, ARL4A, ARRDC4, ASPH, ATF6, ATL3, ATP11B, ATP1B1, ATP5MC1, ATP6V1C1, ATP9A, AZI2, B3GNT8, B4GALT4, B4GALT5, BASP1, BATF, BAZ1A, BCAT1, BCL2A1, BIK, BMX, BNIP2, BST1, C19orf38, C1GALT1C1, C1orf162, C1orf226, C3AR1, C8orf58, CA4, CAB39, CACNA1E, CAPN13, CARD6, CAST, CAV2, CBS, CCNA1, CCPG1, CCR1, CD163, CD163L1, CD177, CD274, CD44, CD55, CD63, CD82, CDK14, CDK5RAP2, CEACAM1, CEACAM4, CEMIP2, CGAS, CLEC4D, CLEC5A, CNIH4, CR1, CSF3R, CSGALNACT1, CSNK1D, CST7, CUTC, CYP19A1, CYP1B1, CYSTM1, CYYR1, DAAM2, DACH1, DCUN1D3, DDAH2, DDIAS, DHCR7, DHRS9, DNAAF9, DNASE1L1, DOK3, DRAM1, DSC2, DYSF, DYTN, ECHDC3, EFNA1, ELMO2, EMB, EMC2, EMILIN2, ENTPD7, EPAS1, ERI1, ERLIN1, ETS2, EXOC6, EXT1, F5, FAM110B, FAM20A, FAM89A, FAR2, FBXO30, FBXO9, FBXW2, FCER1G, FCGR1A, FERMT2, FFAR3, FGD4, FGF13, FGFR1OP2, FHIP1B, FKBP1A, FKBP5, FLOT1, FNDC3A, FOLR3, FOXC1, FPR1, GADD45A, GADD45B, GALNT14, GAPDH, GAS7, GBA1, GBE1, GCA, GK, GM2A, GOLGA1, GPR137B, GPR141, GPR84, GRAMD1A, GRB10, GRINA, GSKIP, GSN, GSR, GYG1, H2AC19, H2AC20, H2AC21, H2AJ, H2BC5, HAUS4, HGF, HHEX, HK3, HMGB2, HP, HPGD, HPSE, HSD3B7, HSPA1A, IDI1, IFITM1, IL18R1, IL18RAP, IL1R1, IL1R2, IL1RAP, IL4R, IMPA2, IQCC, IRAK3, IRAK4, ISY1-RAB43, ITGAM, ITPKC, JAK2, KCNE1, KCNMA1, KIF1B, KL, KLHL2, KPNA4, KREMEN1, KRTAP19-6, LAIR1, LDLR, LGALS8, LILRA5, LILRB3, LIMK2, LIN7A, LPCAT2, LRG1, LRPAP1, LRRN1, LTB4R, MACIR, MAFG, MAOA, MAP3K20, MAPK14, MAPK6, MARCHF3, MBOAT2, MCEMP1, MCTP1, MEF2A, MERTK, METTL9, MGAM2, MKNK1, MMP9, MS4A4A, MSL3, MSRA, MTF1, MTRR, MYO10, NABP1, NAIP, NCF4, NDUFAF1, NDUFAF7, NECAB1, NECTIN2, NEDD4, NFE2, NLRC4, NME8, NQO2, NSUN7, NTN3, NTSR1, OLAH, OPLAH, ORM1, ORM2, OSM, OTUD1, PAG1, PAM, PCOLCE2, PDGFC, PDSS1, PEAK3, PECR, PFKFB2, PFKFB3, PGAM4, PGD, PGK1, PGM2, PGS1, PHTF1, PIK3AP1, PLAC8, PLB1, PLBD1, PLEKHG1, PLIN3, PLP2, PLPP2, PNPLA1, POC1B-GALNT4, POR, PPARG, PPP2R3A, PROK1, PSTPIP2, PTPN1, PXK, PYGL, QSOX1, QTMAN, RAB20, RAB31, RAB32, RAB3IL1, RABGEF1, RBMS1, RBPJ, RETN, RGL4, RGS19, RNF144B, RNF146, ROGDI, ROPN1L, RTN4, S100A12, S100P, SAMSN1, SAR1B, SBF2, SCPEP1, SDHAF3, SDHC, SEC24A, SEL1L3, SELENOT, SERPINA1, SERPINB1, SFXN1, SH3GLB1, SH3PXD2B, SIGLEC9, SIPA1L2, SIRPA, SIRT5, SLA, SLC22A15, SLC25A40, SLC26A8, SLC2A11, SLC2A14, SLC36A1, SLC37A3, SLC39A8, SLC49A4, SLC51A, SLC9D1, SLCO4C1, SLK, SMARCD3, SMPDL3A, SNX3, SOCS3, SORT1, SP100, SPPL2A, SPRY1, SPTLC2, SPTSSA, SQOR, SRPK1, SSH1, ST3GAL4, ST6GALNAC3, STIMATE, STK3, STOM, STXBP2, SULT1B1, SYCP2, TBC1D8, TDRD9, THBS1, TIFA, TIPARP, TIPE3, TLR5, TLR8, TMEM165, TMEM167A, TMEM169, TMEM185B, TMEM33, TMIGD3, TMT1B, TMTC1, TOR1AIP2, TP53I3, TPK1, TPST2, TRO, TRPM2, TSHZ3, TSPO, UBAP1, UBE2H, UPB1, UPP1, UQCRB, USB1, VLDLR, VNN1, VOPP1, VPS9D1, VWA5A, WIPI1, WSB1, WWP2, YIPF1, YOD1, ZC3H12A, ZDHHC19, ZDHHC20, ZDHHC3, ZNF254, ZNF438
Column: table_2.xlsx-Module_L-Symbol
Caption: Click here for additional data file

Paper: PMC6056630
